Paper: PMC10928580
Source: Rummagene, which extracts columns of genes from supplementary tables. Genes are given as human symbols even where the study used another organism, and not in the table's order.

Column: ACEL-23-e14062-s002.docx-11-Predicted_Kinase_GS
Genes (14): AURKA, CAMK2D, CHUK, CLK1, CSNK1E, GRK2, ILK, IRAK1, PRKCG, PRKCH, PRKCZ, STK3, TKT, VRK2
